Gene lists read by software from the paper's tables and supplementary files (Rummagene). Names were converted to human gene symbols, whatever the organism studied; row order is not kept.

Genes (8): ACAN, CLK2, DYRK1A, IL10, IL6, MRC1, TCF4, TCF7
Column: mmc1.docx-0-Target

Paper: PMC11063794
